Gene lists read by software from the paper's tables and supplementary files (Rummagene). Names were converted to human gene symbols, whatever the organism studied; row order is not kept.

Genes (10): INSL3, MED25, NFRKB, RNASEH2C, SUMO3, TAPBPL, TSPAN8, TUBB8, MYLK, MASTL
Column: 12958_2021_Article_760.nxml--Gene
Caption: DEPs between the two groups were screened. A total 228 DEPs were identified, including 1**3**  List of differentially expressed proteins identified in GCs obtained from obese women and control groupRNASEH2CINSL3TAPBPLTSPAN8TUBB8SUMO3NFRKBMASTLMED25MYLK

Paper: PMC8135161
